Paper: PMC12261715
Source: Rummagene, which extracts columns of genes from supplementary tables. Genes are given as human symbols even where the study used another organism, and not in the table's order.

Column: 12575_2025_278_MOESM1_ESM.xlsx-Sheet1-Gene_Symbol
Genes (121): GATA3, CXCL9, CD69, CD79A, DEFB103A, IL2RA, HLA-B, IL18, TNF, SOD1, NGF, MAFB, KIR3DL1, HAVCR2, SRSF9, PPARGC1A, IGF1, CD28, IL7R, RNF10, WRN, FOXP3, JAK3, SIRT6, STAT5A, BPIFB4, IL4, CX3CR1, FBN1, TNFRSF11B, NCAM1, TLR6, IDO1, FASLG, SRSF3, SELL, CGAS, CRP, FGF7, TUBB1, PTPRC, ITPR2, SESN1, AIM2, SIRT1, B3GAT1, MTOR, TSLP, IL6, STING1, TLR5, TLR1, C11orf65, CXCR3, TPP2, CX3CL1, ITGAM, ATM, IKZF2, IL7, TLR8, ICAM1, CD274, CDKN2A, TP53, JAK2, KNG1, TLR2, FAS, PRKDC, CD247, CD6, IL37, DEFA5, LILRB2, MAFK, HLA-A, TLR9, IL27, ACVRL1, TLR7, FOXO1, CD40LG, RACK1, BCL2L11, STAT3, FCER2, TIGIT, BCL2, TBX21, SOD2, IGF1R, MAFF, TERT, TLR3, CD70, BACH2, MAPK8, ALB, NR3C1, ELN, ENG, MAF, PRDM1, MLH1, PDCD1, IL15, IL2, IFNG, PFN1, LAG3, CFHR5, PIK3CD, KLRG1, CCR5, GHRH, AIRE, KL, CCR7, CCL11, MAFG
